Gene lists read by software from the paper's tables and supplementary files (Rummagene). Names were converted to human gene symbols, whatever the organism studied; row order is not kept.

Genes (1113): MAP1A, MDH1, PEA15, FARSB, ARHGAP12, ACTR1A, BPNT1, CZIB, KPNA3, CLINT1, HLCS, CALD1, TWF2, VARS1, DPYSL2, EEF1D, EPN2, WASF2, RPL11, COL4A2, JUP, THBS1, CCT8, GLOD4, TARS1, COPB2, PARP1, PCCA, RPL15, BLMH, KANK1, SRPRB, AP1M1, ANGPTL2, DSC1, HMBS, GPC4, HNRNPH3, ARRDC1, KIF5C, SLC25A6, CNOT12, LGALS3BP, HAGH, MPRIP, MAPRE2, RTN3, YTHDF2, MIOS, USP5, IFI16, CEP170, AP3S1, SERPINB3, PSAP, EIF4A1, SRPX2, RPS9, ATP1A1, CERT1, FKBP3, CNN2, SEC24C, PRDX2, AASDHPPT, ARPC3, CHORDC1, CACYBP, SEPTIN10, DHX29, YARS1, PACSIN2, RABGGTB, ACAA2, PSMA1, CEP97, VPS13C, SYAP1, PCBP2, SF3A3, PRDX5, FXR1, PGK1, LIMS1, SEC16A, RPS27A, ACADVL, EIF2S2, HSPA5, AP2B1, VCL, PLTP, GPS1, SPOCK1, PSMC1, RPS12, ACAT2, ARL1, UBASH3B, CYLD, G3BP1, RABL6, USO1, PIP4K2C, EPS15, CEND1, OCIAD1, ENAH, PLOD3, CD59, CAT, PTPN23, STON1, KRT78, PA2G4, CAP2, PPIA, SPCS2, UBA5, XIAP, GLUL, KPRP, DARS1, ARHGEF7, ACTN4, EML1, SCG2, HPX, RANBP1, NSF, HSP90AB1, HTRA1, AIF1L, USP14, APCS, NAP1L1, CARM1, PPP3CA, TST, SEC23IP, RTN1, REPS1, SLC25A5, RBM14, PICALM, RNH1, LOXL3, BHMT, OSBPL6, HCFC1, DDB1, DCLK1, ACLY, PAM, NUP58, STAU1, ARID1A, KIF23, WIPI2, HSD17B12, EIF4B, TPI1, EIF4H, DBN1, SDCBP, PTGFRN, NAA50, CLTC, MSN, TIPRL, VDAC3, RAB21, NT5E, DCTN3, CCT4, NECTIN2, ARHGAP21, SH3PXD2B, MARS1, HNRNPD, HNRNPA3, HSPD1, NUP54, CORO1B, PDLIM3, RPS3A, EIF3G, TLN1, SRI, CASP3, OLFML3, HSP90AA1, KRT1, TANK, ADD3, WNK1, ACTR2, PSMA4, SNX2, HSPE1, LRP8, PTPRZ1, NCCRP1, DHX15, WARS1, DTX3L, MAP2, LPL, USP8, STAMBP, RPS16, LSG1, IST1, AZGP1, ACSS2, HNRNPA0, HSPH1, WDR44, TFCP2, KRT14, PEPD, SLC2A1, BAIAP2, SLC16A1, LIMA1, HINT1, LASP1, PSPC1, NUFIP2, ECE1, DDX5, KRT16, CCDC6, ATP6V1A, IPO9, COPS4, CUL1, COPG1, SNRPE, ATP5F1C, MAVS, IRGQ, PFKL, CAPN1, TTR, EML4, CORO7, NAP1L4, KRT36, NCBP2, PSMD12, FERMT2, GPC1, YKT6, SNRPA1, EEF2, HACL1, AHCY, ATP2A2, PHGDH, CLIC1, SEC24B, SRP68, MAP4, TMX1, C1R, PGD, PPAT, KRT80, STAT1, CTPS1, ASPSCR1, NECAP2, TARDBP, AARS1, NUDC, MAPRE1, ASNS, AAK1, ABI1, COL14A1, USP7, PDAP1, HSPA8, SF3B1, AHNAK2, FHL1, STRAP, ANXA5, LAMB1, SEPTIN9, ZG16B, PSMC6, UBA2, COPS3, EIF3H, EPB41L2, PSMC5, LAMTOR3, PSMB3, DDX46, TGFBI, CD81, RPL7, EPS15L1, CPS1, GSR, KRT13, KRT9, MYLK, DNMBP, PSMA5, SEC61A1, PLPBP, RANBP2, KRT31, RPS13, YWHAE, DST, PNP, KRT3, PFDN2, NUDT5, NID1, LYPLAL1, ITGA3, APLP2, PCCB, EIF3F, RPL34, OAS3, PHB1, FUBP3, ATP6V1H, TKT, RNF214, HP1BP3, C1orf198, LAMA1, TUBB3, ACTN1, PRDX1, PKN2, KRT10, RARS1, SYNRG, PLAT, AP1G1, JAM2, PACS1, APOA1, GRK2, DNM1L, BCHE, GOLGA5, PHB2, ASAP1, CCT5, KRT77, XRCC5, PFN1, YWHAZ, EPRS1, NUP214, RBMX, CCDC124, KRT6A, PML, VDAC2, ANXA2, SPATA2, NUP98, ARCN1, PSMD13, SRP54, ABCF1, COL1A2, DYNC1I2, CYFIP1, TRIM22, PRDX6, ACTR10, EIF3B, MAGED2, SMAP2, KIF21A, UROC1, DHCR7, EIF3E, URI1, GANAB, TCP1, SEPTIN7, PSMD2, PALLD, BCAN, SRP72, RPL35A, SRGAP3, PSMC3, RACGAP1, FSCN1, KRT6B, AIMP2, SRPX, ASCC3, EDF1, MAPK1, SEC23B, PSMB5, RANGAP1, SEC13, NHERF1, DYNC1LI2, CLIP2, DDB2, ABCD3, DSG1, SERPINE1, PGAM5, CNOT4, UBAP2L, PXDN, EPHA2, HGS, RPS7, EZR, QARS1, RPSA, EEF1B2, CAPZA1, CAPZA2, SYNCRIP, DDX42, OTC, CSNK1E, THBS3, UBE2V1, COPA, DCTN1, EIF4G3, KTN1, GSDMA, CAND1, EGLN1, SPAST, S100A11, IGF2R, SUGT1, STX5, KRT17, GPHN, CDK6, DLG1, TGM3, SPAG9, LMCD1, CPT1A, MB21D2, CSDE1, PSMD14, PARVA, AHNAK, AFTPH, DECR1, PCSK5, FABP5, RUVBL2, SERPINH1, COL4A1, GSK3A, RPL4, GART, MTSS2, COPE, UBE2M, HNRNPDL, ETF1, SCAMP1, AP2A1, ACTR3, HBS1L, DPYS, EIF4G2, CTSV, CLIP1, RPS4X, ITSN1, SRGAP2, PPP1R12A, TWF1, PAICS, LAMA5, GYS1, UBAP2, AHSA1, NARS1, EIF3L, TXNL1, PSMD11, PAK2, UBA1, AIMP1, EFEMP2, CTNND1, KRT84, NANP, RAB3GAP1, RPL28, PFKM, RPS14, PAFAH1B1, MAP2K1, AKR1B1, CAV1, SEPTIN5, A2M, COPS7A, PGAM1, CASP14, TMPO, SURF4, IPO7, CAP1, LAMC1, PIH1D1, NUMA1, CLSTN1, COPG2, TMT1B, SH3KBP1, DSP, EIF5, CTSD, ITGB1, PIPOX, LAMB2, PSMD1, THY1, CKAP5, RPS19, FGB, ATP5F1B, NPM1, MID1, RAB3GAP2, IGF2BP2, ALDH1A1, GMPS, PDLIM7, HRNR, SCRN3, ROCK2, NUCLEOLIN, CPNE1, BUB3, MYH9, CCDC50, GAPDH, ARG1, SH3GL1, PPP1CA, ARHGDIA, NUDT3, PGLS, ITGA7, ATXN2L, GOT2, FARSA, SLK, SERPINB12, CP, HLA-A, ILKAP, POSTN, PEBP1, TUBB, TPD52L2, KHSRP, NAMPT, SPTBN1, CCT3, RPL14, LTF, DCUN1D1, TMOD1, DNAJB11, CIAPIN1, YTHDF3, PPP2R2A, HNRNPM, IARS1, DNAJB1, LARP1, MMP2, PPP2R1A, PRMT5, PRKDC, TRIM25, CLIC4, SYNJ2, ACAA1, OSBPL3, LMO7, RPL18, PSMD3, RPS8, MACF1, PIP, NAA15, CDV3, NUP88, ILF2, CDC5L, JPT2, RPL3, PSMC2, PDLIM5, PGM2L1, CUL3, TAGLN2, ESYT2, PCMT1, CDC37, SLC4A7, SEC31A, OLA1, STC1, USP15, CKB, ECPAS, LARS1, RPS11, NOS1AP, SLC7A5, DDX17, TNC, XRCC6, ENO1, SND1, DCTN4, MTDH, DBNL, PLIN3, KPNB1, LMNA, ALDH9A1, OXSR1, TBCEL, PHYHIPL, DCXR, HK1, GOT1, TPPP, PSMA7, PSAT1, MFGE8, MAN2A1, LGALS1, SNX1, HNRNPU, STAT3, CD63, PARK7, NIT2, TBCB, ALDH8A1, PARP9, CORO1C, TNIK, CCT2, HNRNPA2B1, BICD1, AHCYL1, USP10, EIF4E, SERPINC1, IDI1, KRT5, BMP1, TECR, DNPEP, GOPC, ARHGEF6, MAP2K6, MCM2, PSMA2, TBC1D13, ABCE1, KIF5B, ARPC2, GGCT, ATG3, ACAP2, COPB1, AP3B1, AFDN, ATP5F1A, DCTN2, DPYSL4, SYTL4, CRIP2, CD44, DOCK7, GSDME, LIMCH1, RPL23, HSPG2, HSD17B10, SRPRA, ARHGAP1, PRPF19, PSMB6, RAPH1, PTN, NEDD1, TIMP2, CNN3, SEC24A, XPO1, PLOD1, PTPN12, UPF1, CAMSAP2, TRIM28, UBR4, SNX9, UPP1, EIF2AK2, PTPN11, SERBP1, CSNK1A1, SEPTIN2, PABPC4, RPL24, LUZP1, ZC3HAV1L, PPM1B, DIP2B, CKAP4, PDCD6IP, AHCYL2, FASN, COL18A1, RPS5, APPL1, ANKFY1, RHEB, ARF4, GATM, DHX9, DYNC1LI1, EIF3J, ALDH7A1, PFKP, NFASC, CTTN, RPN1, SH3BP4, DNAJC13, VCP, LBR, ARPC1B, AP2M1, DDX3X, SNRPD1, EIF4G1, INPPL1, SEPTIN8, NUCB1, TAGLN3, RCC2, FKBP15, RPL17, RPL18A, ATP6V1B2, EEA1, RACK1, HNRNPL, ALDOB, FLNA, CCT6A, SYT11, PTPN1, SHMT2, SYNJ1, CFAP20, MX1, RDX, RPL27A, RPL27, EFHD2, HIP1, RPS2, RAB7A, SARS1, RUFY3, HNRNPUL2, PSMA3, ARFGAP2, GFAP, IDH2, ARPC1A, DPYSL5, BICD2, SF3B3, SORBS2, HNRNPC, NF2, HSPA4, PPP1CC, ARPIN, PSME1, ZC3HAV1, GSPT1, SMS, PKM, DCLK2, LRRC15, AOX1, PUF60, SEPTIN4, EIF3D, SLC3A2, FNBP1L, RPS6, TNPO1, DDX6, GCAT, CLUH, GNPDA1, RRBP1, EIF3A, RPL30, GARS1, PPP1CB, SLC1A5, MBNL1, UGP2, YWHAQ, MDH2, FLG2, FN1, PSMB7, PCBP1, LAMA4, KARS1, SNRPD2, ERLIN2, PCNP, PYGL, CHMP4B, RUVBL1, PSMC4, CCT7, CTTNBP2NL, CFL1, EIF2A, LYZ, CTNNB1, PXN, LSM14B, VIM, TEX264, LIMD1, PYGB, PPP1R18, ILF3, MAPT, QKI, CNOT1, MTMR9, AP2A2, GLUD1, MOB4, TNPO3, EDC4, WLS, RPL5, NES, EDC3, DPP3, PYGM, FABP3, PSMB2, RPL7A, SNRNP200, TDRD7, ELAVL1, PC, DYNC1H1, CLU, HSPB1, EFTUD2, SLC25A3, TPR, DCD, CC2D1A, CBS, ISG15, RPS25, SPARC, ESYT1, COPS6, PDLIM1, MAP1S, UGDH, RPAP3, CEP41, RECQL, IDH1, TIGAR, CNP, RTN4, SNRPD3, LYPLA2, RPS3, LDHB, SF3A1, CPA4, FLNC, MAP2K2, ANXA7, DCP1A, IGFBP5, LPP, CSRP1, TFG, AGRN, KRT2, DSTN, VAPB, RAN, RTF2, HNRNPA1, ITIH4, RPS18, COPZ1, NONO, STRN3, SFPQ, TJP1, OCRL, EHD1, ARL6IP5, ACACA, G3BP2, ANXA1, NUDT21, GAB1, SEMA3A, ASS1, GNAI2, CHMP2B, EEF1G, DPH5, HSPA1B, SEC23A, FBLN1, SMAP1, PLEC, REEP5, BCAP31, NUDCD2, PSME3, PPIL3, HMGCS1, ZNF518B, FABP7, RNMT, CSRP2, PAIP1, ARFIP1, GBA3, TRIP6, G6PD, STIM1, LDHA, JAM3, EIF2S1, IQGAP1, SMC2, STAU2, GOLGA4, PSMB4, SPTAN1, PSMA6, COPS2, ZYX, HSPA4L, RPA1, SUPT16H, GAPVD1, PAPSS1, IGSF8, RPL6, BIRC2, PRMT1, STIP1, APP, VBP1, TRIM9, PRKAR2A, SSRP1, CFI, NSFL1C, DPP4, SEPTIN11, LLGL1, PPME1, FAM120A, VPS33B, CAMK2D, KRT4, PRKAG1, CD2AP, SHTN1, CSE1L, ADD1, LRRC59, GIGYF2, AP3S2, ASL, CNDP2, RPL22, RPS15A, CAPRIN1, CTNNA1, RPS20, OSBPL8, VAPA, AGFG1, UQCRC2, ALDH1L1, DDX1, RABGAP1, XPOT, TSG101, PSMB1, SEPTIN6, CARS1, AP3D1, FLNB, HNRNPR, CPNE3, FAH, CD9, PHLDB1, TXN, DPYSL3, HNRNPK, ARHGAP35, COPS5, RNF121, KRT75, PYM1, MCCC1, WASL, TAB1, STMN1, SF3B2, CORO2B, EIF5A, EMD, CHMP3, EIF4A3, EHD4, GSTP1, TGM1, GPM6B, CAPZB, CAST, NCKAP1, GFPT1, FLOT1, ABI2, ALDOA, CASK, IGFBP7, ARPC4, MVP, VPS35, ALDH2, KLC1, SLAIN2, SAMD9, NIBAN2, CTHRC1, SLC38A1, CPSF7, NUP62, MTA2, MAP1B, PRKRA, SORBS1, HSPA9, GSK3B, KLC2, ALB, SCYL2, GSPT2, CRMP1, SELENBP1, MYO6, WDR1, RPLP0, S100A8, SNX3, VCAN, SWAP70, CAPN7, YWHAG, BPIFA1
Column: JEV2-14-e70158-s005.xlsx-Sheet1-Gene_Symbol; JEV2-14-e70158-s004.xlsx-Sheet1-Gene_Symbol

Paper: PMC12456098
